Gene lists read by software from the paper's tables and supplementary files (Rummagene). Names were converted to human gene symbols, whatever the organism studied; row order is not kept.

Genes (14): CCL7 CSF1 CXCL1 CXCL10 CXCL9 IL17A IL18 IL1R1 IL22 IL6 MT-CO2 NOS2 S100A9 TNF
Column: 41423_2025_1355_MOESM1_ESM.docx-0-Unnamed_1

Paper: PMC12660311
